Paper: PMC5762429
Source: Rummagene, which extracts columns of genes from supplementary tables. Genes are given as human symbols even where the study used another organism, and not in the table's order.

Column: v1.xml-Table_2-Top_20_cis-eQTLs_identified_in_histologically_normal_pancreatic_tissue_samples_LTG
Genes (25): LIAT1 XRRA1 FN3KRP RPS28 RPL9 TYW1B CYP4F11 DDX11 ERAP2 GBP3 RFWD3 ART3 GSTT2 DRC8 PPIL3 ST7L HLA-DRB5 DEMA1 ULK4 HLA-DQB1 ERAP1 POMZP3 RPS26 GLIPR1L2 ZNF880
